Paper: PMC3919568
Source: Rummagene, which extracts columns of genes from supplementary tables. Genes are given as human symbols even where the study used another organism, and not in the table's order.

Column: gkt989.nxml--Symbol
Caption: details. Disease information was collected from the DisGeNET database (32), focusing on endothelial-relevant disease. **Table 1**  Endothelial disease relevant genes exposed by association to multiple TFs in HUVEC dataNOS3PTGS2HMOX1ABCA1PTGS1LIPGADAPDE4DPDE4BABCC4PDE3APIK3CGSLC12A2PAFAH2GCLMMTHFD1LGALNT2PPAP2BNNMT
Genes (19): ABCA1 ABCC4 ADA GALNT2 GCLM HMOX1 LIPG MTHFD1L NNMT NOS3 PAFAH2 PDE3A PDE4B PDE4D PIK3CG PLPP3 PTGS1 PTGS2 SLC12A2
